Paper: PMC7885006
Source: Rummagene, which extracts columns of genes from supplementary tables. Genes are given as human symbols even where the study used another organism, and not in the table's order.

Column: AJP-11-054.nxml--Unnamed_0
Genes (5): C6 C5 C3 C2 C4A
